Paper: PMC5577797
Gene lists read by software from the paper's tables and supplementary files (Rummagene). Names were converted to human gene symbols, whatever the organism studied; row order is not kept.

Column: v1.xml-Table_1-Growth_Factor
Genes (5): PDGFD PDGFA PDGFC SMN1 PDGFB
